Source: Rummagene, which extracts columns of genes from supplementary tables. Genes are given as human symbols even where the study used another organism, and not in the table's order.

Genes (5): MAOB PDE3A ACHE ACE MT-CO2
Column: pntd.0013263.s013.pdf-0-COX1; pntd.0013263.s015.pdf-0-COX1

Paper: PMC12310023
